Paper: PMC11291075
Source: Rummagene, which extracts columns of genes from supplementary tables. Genes are given as human symbols even where the study used another organism, and not in the table's order.

Column: NIHPP2024.07.22.604654v1-supplement-1.pdf-2-Markers
Genes (6): CD28 CD4 CD8A FAS LAMP1 PTPRC
